Paper: PMC2838843
Gene lists read by software from the paper's tables and supplementary files (Rummagene). Names were converted to human gene symbols, whatever the organism studied; row order is not kept.

Column: 1471-2164-11-125.nxml--Gene_Name
Caption: family member, the transcription factors MYF6 and HIF1A and other potential regulators such as TOP**2**  Genes validated for differential expressionTMOD4AMPD1MYBPC1MYOZ1PYGMMYF6XIRP2CAPN3CPT1BUCP3GIMAP4THY1CCDC80HIF1ATOP2ACDKN1AKIAA1199
Genes (17): AMPD1, CEMIP, CDKN1A, CCDC80, CPT1B, PYGM, CAPN3, MYOZ1, HIF1A, GIMAP4, TOP2A, UCP3, THY1, MYBPC1, XIRP2, TMOD4, MYF6
